Source: Rummagene, which extracts columns of genes from supplementary tables. Genes are given as human symbols even where the study used another organism, and not in the table's order.

Genes (200): ABCB7 ACAA1 ACAA2 ACADM ACADSB ACADVL ACAT1 ACO2 AFG3L2 AIFM1 ALAS1 ALDH6A1 ATP1B1 ATP5F1A ATP5F1B ATP5F1C ATP5F1D ATP5F1E ATP5MC1 ATP5MC2 ATP5MC3 ATP5ME ATP5MF ATP5MG ATP5PB ATP5PD ATP5PF ATP5PO ATP6AP1 ATP6V0B ATP6V0C ATP6V0E1 ATP6V1C1 ATP6V1D ATP6V1E1 ATP6V1F ATP6V1G1 ATP6V1H BAX BCKDHA BDH2 CASP7 COX10 COX11 COX15 COX17 COX4I1 COX5A COX5B COX6A1 COX6B1 COX6C COX7A2 COX7A2L COX7B COX7C COX8A COXFA4 CPT1A CS CYB5A CYB5R3 CYC1 CYCS DECR1 DLAT DLD DLST ECH1 ECHS1 ECI1 ETFA ETFB ETFDH FDX1 FH FXN GLUD1 GOT2 GPI GPX4 GRPEL1 HADHA HADHB HCCS HSD17B10 HSPA9 HTRA2 IDH1 IDH2 IDH3A IDH3B IDH3G IMMT ISCA1 ISCU LDHA LDHB LRPPRC MAOB MDH1 MDH2 MFN2 MGST3 MPC1 MRPL11 MRPL15 MRPL34 MRPL35 MRPS11 MRPS12 MRPS15 MRPS22 MRPS30 MTRF1 MTRR MTX2 NDUFA1 NDUFA2 NDUFA3 NDUFA5 NDUFA6 NDUFA7 NDUFA8 NDUFA9 NDUFAB1 NDUFB1 NDUFB2 NDUFB3 NDUFB4 NDUFB5 NDUFB6 NDUFB7 NDUFB8 NDUFC1 NDUFC2 NDUFS1 NDUFS2 NDUFS3 NDUFS4 NDUFS6 NDUFS7 NDUFS8 NDUFV1 NDUFV2 NNT NQO2 OAT OGDH OPA1 OXA1L PDHA1 PDHB PDHX PDK4 PDP1 PHB2 PHYH PMPCA POLR2F POR PRDX3 RETSAT RHOT1 RHOT2 SDHA SDHB SDHC SDHD SLC25A11 SLC25A12 SLC25A20 SLC25A3 SLC25A4 SLC25A5 SLC25A6 SUCLA2 SUCLG1 SUPV3L1 SURF1 TCIRG1 TIMM10 TIMM13 TIMM17A TIMM50 TIMM8B TIMM9 TOMM22 TOMM70 UQCR10 UQCR11 UQCRB UQCRC1 UQCRC2 UQCRFS1 UQCRH UQCRQ VDAC1 VDAC2 VDAC3
Column: ADVS-9999-e76316-s004.xlsx-Sheet1-Oxidative_Phosphorylation; ADVS-13-e76316-s004.xlsx-Sheet1-Oxidative_Phosphorylation

Genes (200): ABCB6 ADORA2B AGL AGRN AK3 AK4 AKR1A1 ALDH7A1 ALDH9A1 ALDOA ALDOB ALG1 ANG ANGPTL4 ANKZF1 ARPP19 ARTN AURKA B3GALT6 B3GAT1 B3GAT3 B3GNT3 B4GALT1 B4GALT2 B4GALT4 B4GALT7 BIK BPNT1 CACNA1H CAPN5 CASP6 CD44 CDK1 CENPA CHPF CHPF2 CHST1 CHST12 CHST2 CHST4 CHST6 CITED2 CLDN3 CLDN9 CLN6 COG2 COL5A1 COPB2 CTH CXCR4 CYB5A DCN DDIT4 DEPDC1 DLD DPYSL4 DSC2 ECD EFNA3 EGFR EGLN3 ELF3 ENO1 ENO2 ERO1A EXT1 EXT2 FAM162A FBP2 FKBP4 FUT8 G6PD GAL3ST1 GALE GALK1 GALK2 GAPDHS GCLC GFPT1 GFUS GLCE GLRX GMPPA GMPPB GNE GNPDA1 GOT1 GOT2 GPC1 GPC3 GPC4 GPR87 GUSB GYS1 GYS2 HAX1 HDLBP HK2 HMMR HOMER1 HS2ST1 HS6ST2 HSPA5 IDH1 IDUA IER3 IGFBP3 IL13RA1 IRS2 ISG20 KDELR3 KIF20A KIF2A LCT LDHA LDHC LHPP LHX9 MDH1 MDH2 ME1 ME2 MED24 MERTK MET MIF MIOX MPI MXI1 NANP NASP NDST3 NDUFV3 NOL3 NSDHL NT5E P4HA1 P4HA2 PAM PAXIP1 PC PDK3 PFKFB1 PFKP PGAM1 PGAM2 PGK1 PGLS PGM2 PHKA2 PKM PKP2 PLOD1 PLOD2 PMM2 POLR3K PPFIA4 PPIA PPP2CB PRPS1 PSMC4 PYGB PYGL QSOX1 RARS1 RBCK1 RPE RRAGD SAP30 SDC1 SDC2 SDC3 SDHC SLC16A3 SLC25A10 SLC25A13 SLC35A3 SLC37A4 SOD1 SOX9 SPAG4 SRD5A3 STC1 STC2 STMN1 TALDO1 TFF3 TGFA TGFBI TKTL1 TPBG TPI1 TPST1 TXN UGP2 VCAN VEGFA VLDLR XYLT2 ZNF292
Column: ADVS-9999-e76316-s004.xlsx-Sheet1-Glycolysis; ADVS-13-e76316-s004.xlsx-Sheet1-Glycolysis

Genes (29): AKAP5 CCL3 CD27 CD7 CSF1 CTLA4 CXCL13 DGKH ENTPD1 FAM3C GALNT1 GBP2 HAVCR2 IFNG ITGAE KIR2DL4 LAG3 LYST MYO7A PAG1 PDCD1 PHLDA1 PTMS RAB27A RDH10 SNAP47 TNFRSF1B TNFRSF9 TNS3
Column: ADVS-9999-e76316-s004.xlsx-Sheet1-Dysfunction; ADVS-13-e76316-s004.xlsx-Sheet1-Dysfunction

Genes (23): AURKA BUB1 CCNB1 CCND1 CCNE1 DEK E2F1 FEN1 FOXM1 H2AZ1 HMGB2 MCM2 MCM3 MCM4 MCM5 MCM6 MKI67 MYBL2 PCNA PLK1 TOP2A TYMS ZWINT
Column: ADVS-9999-e76316-s004.xlsx-Sheet1-Proliferation; ADVS-13-e76316-s004.xlsx-Sheet1-Proliferation

Genes (13): CD244 CXCL13 EOMES HAVCR2 ID2 IRF4 LAG3 NR4A1 NR4A2 NR4A3 PDCD1 PRDM1 TOX
Column: ADVS-9999-e76316-s004.xlsx-Sheet1-Exhaustion; ADVS-13-e76316-s004.xlsx-Sheet1-Exhaustion

Paper: PMC13336764
